Gene lists read by software from the paper's tables and supplementary files (Rummagene). Names were converted to human gene symbols, whatever the organism studied; row order is not kept.

Genes (17): PUM2, MYO1C, DHX9, TUT4, MYO1D, MYO6, IGF2BP1, NBDY, IGF2BP3, TRAF6, MYH10, HNRNPU, YTHDF2, PUM1, APOBEC3F, ILF3, CCHCR1
Column: bi7b01162.nxml--Protein
Caption: subcellular imaging. The newly identified P-body proteins described in this section are summarized in **Table 1**  Recently Identified P-Body ProteinsNoBodyYTHDF2CCHCR1K63TRAF6Tob1TUT4APOBEC3FHNRNPUSYNCRIP/HNRNPQIGF2BP1DHX9IGF2BP3PUM1PUM2STAU2LILF3MYO1CMYO1DMYO6MYH10

Paper: PMC6296482
